Source: Rummagene, which extracts columns of genes from supplementary tables. Genes are given as human symbols even where the study used another organism, and not in the table's order.

Genes (10): PAX7 GATA4 SOX17 FOXA2 PTX3 SOX1 PAX6 GTF3A SOX9 FOXD3
Column: Cell-J-17-37.pdf-2-Gene

Paper: PMC4393670
